Paper: PMC11967125
Source: Rummagene, which extracts columns of genes from supplementary tables. Genes are given as human symbols even where the study used another organism, and not in the table's order.

Column: 13046_2025_3367_MOESM2_ESM.docx-0-Transcript
Genes (24): ACTB, AR, ASCL1, CCND1, CEACAM5, CHGA, EGFR, EPCAM, FOLH1, FOXA2, GAPDH, HOXB13, KLK3, KRT19, KRT6A, NKX2-1, NKX3-1, PCSK1, PEG10, POU3F2, PROM1, RAI2, SRRM4, TACSTD2
